Source: Rummagene, which extracts columns of genes from supplementary tables. Genes are given as human symbols even where the study used another organism, and not in the table's order.

Genes (6): BAG6 C6orf47 CLIC1 GPANK1 MSH5 PRB3
Column: v1.xml-Table_7-Blank_Gels

Paper: PMC13704378
